Paper: PMC13628663
Gene lists read by software from the paper's tables and supplementary files (Rummagene). Names were converted to human gene symbols, whatever the organism studied; row order is not kept.

Column: mmc1.docx-2-Gene
Genes (40): GPR18, OASL, PGRMC2, TBX19, MYLIP, FBXO6, IFIT1, DHX58, MX1, MX2, PSAP, UAP1L1, IFIT3, CMPK2, UPK3B, IFIT2, HPSE, FCGR3A, SLAMF7, RSPH9, CRTAM, CD48, FASLG, GGA2, PLA2G15, STAT2, GBP5, GPNMB, TNNC2, APOBEC3F, IL4I1, IFIH1, RSAD2, LSP1, STX3, MEF2A, TIMP2, CAPN11, TMEM140, CYTH4
